Paper: PMC11790433
Gene lists read by software from the paper's tables and supplementary files (Rummagene). Names were converted to human gene symbols, whatever the organism studied; row order is not kept.

Column: Table1.docx-0-gene
Genes (13): PRF1 BTK FYN ERBB4 IFNG FAT1 PIK3CG AMER1 BRAF FANCM MDM2 ATRX RET

Column: Table1.docx-1-gene
Genes (7): ASXL1 SPEN SETD2 MCL1 KDM6A SDHA TMPRSS2
